Paper: PMC5951978
Source: Rummagene, which extracts columns of genes from supplementary tables. Genes are given as human symbols even where the study used another organism, and not in the table's order.

Column: fphar-09-00450.nxml--Substrate
Caption: Table **1**  List of substrate proteins targeted by PROTACs and SNIPERs for RING-type E3-mediated proteasomal degradationPROTACsARBRD2, BRD3, BRD4ERRα, RIPK2VHLBCR-ABLFKBP12BRD4SNIPERsERαPDE4NOTCH1CRABP-II
Genes (7): ABL1 AR NOTCH1 VHL PDE4A BRD4 FKBP1A
